Gene lists read by software from the paper's tables and supplementary files (Rummagene). Names were converted to human gene symbols, whatever the organism studied; row order is not kept.

Genes (381): A4GNT, ABCA1, ABCA4, ABCB11, ABCF1, ABCG1, ABLIM1, ACTA1, ACTN1, ACTN2, ADAMTS9, ADORA2A, ADSS2, AFF2, AIPL1, AKR1C4, ALDH3A2, ALG5, ALG6, ALK, ALS2, ANAPC10, ANG, APOA1, ARFGAP3, ARFIP1, ARHGEF11, ARL4D, ASAH1, ASAH2, ASIC2, ASIC3, ASNS, ATF3, ATF5, ATN1, ATP6V0A4, ATP6V1B1, B3GALT2, B3GALT5, B3GAT2, B3GNT5, B3GNT6, B4GALNT2, B4GALT1, B4GALT4, B4GALT5, BACE2, BCAR1, BCOR, BDKRB1, BDKRB2, BOLL, BPTF, BRAP, C5AR1, CACNA1F, CADM1, CARD8, CASP8AP2, CBL, CCKBR, CDH23, CELSR1, CERK, CHD2, CHD4, CHML, CIDEA, CLRN1, CNGA3, CNGB1, CNGB3, CNTN4, CNTN6, COCH, COL18A1, CPS1, CREG1, CRTAM, CRX, CRYBB1, CRYBB2, CRYBB3, CRYGA, CRYGD, CTPS2, CYFIP1, CYP1B1, DCLK1, DDB2, DHRS3, DIAPH1, DMBX1, DNER, DOCK2, DPM3, DRP2, DSCAML1, DST, E2F1, EEF2K, EIF2A, EIF2B1, EIF2B2, EIF2B3, EIF2S3, EIF3D, EIF3E, EIF3F, ELK3, EML2, ERCC2, ERCC3, ERCC6, EXT1, EYA1, EYA3, EYA4, F2RL2, FARP1, FARP2, FBXL6, FBXO22, FBXO3, FBXO7, FEZ1, FOXP3, FPR1, FSCN2, FUT5, FUT7, FUT8, FUT9, G3BP1, GALNT2, GALNT4, GALNT5, GALNT6, GALNT8, GALR1, GBE1, GCLC, GCNT3, GLI2, GLMN, GNAS, GPR143, GPR17, GRIK1, GRM8, GTF2H3, GUCA1A, GUCY2D, HIPK2, HLCS, HSBP1, HSF4, HTT, ID4, IL1RAPL2, IMPG1, INS, JARID2, JRKL, JUNB, KCNE1, KCNIP3, KCNQ1, KCNQ4, KLF12, KLK8, LARGE1, LAYN, LHX6, LIMA1, LRRC4C, LTBP2, MAL, MALT1, MAP1S, MAPT, MAS1, MBD1, MBP, MC2R, MDGA1, MDGA2, ME1, MEIS2, MGAT2, MNT, MSH2, MSH6, MTAP, MTRF1, MYH9, MYLIP, MYO15A, MYO16, MYO3A, MYO6, MYO7A, MYO9B, NCKAP1, NCOR1, NCOR2, NDUFB9, NDUFS4, NEU3, NEUROG3, NFIL3, NKX2-2, NLRP12, NLRP3, NMUR1, NPAS2, NPBWR2, NPHP3, NPTX1, NR1D1, NR1H4, NR2F2, NRIP1, NRP1, NRP2, NRXN1, NRXN3, NSMAF, NTNG1, NTNG2, NTSR2, OPA1, OPA3, OPCML, OPHN1, OPN4, OPRD1, OPRK1, OPRL1, OPRM1, OR1D2, OR1D5, OTOF, OXTR, PAICS, PAIP2B, PARD3, PARD6B, PAWR, PAX2, PAX3, PBX1, PBX3, PCDH15, PCP4, PDC, PDE6A, PDE6D, PDE6G, PDE6H, PDGFC, PFAS, PHGDH, PIAS1, PIGA, PIGZ, PLRG1, PNOC, POU3F4, POU4F3, POU6F1, POU6F2, PPP1R13L, PREX1, PRKN, PROK2, PSEN2, PTEN, PTPRC, PTPRZ1, RAD54B, RBFOX2, RCAN1, RDH5, RECQL, RECQL4, RELB, RGR, RGS16, RLBP1, RNF217, ROBO1, ROBO2, RP2, RPE65, RPGR, RPN1, RPS6KA6, RTN4, RTN4RL1, RUVBL1, RYBP, S100B, SAG, SAMD4A, SCN10A, SDF2, SERPINI1, SGPL1, SH3GL2, SH3GL3, SHH, SHROOM2, SHROOM4, SLC10A2, SLC16A7, SLC26A4, SLC26A5, SLC6A6, SLIT1, SLIT2, SLIT3, SMARCAL1, SMURF1, SNCA, SORBS1, SOX3, SOX8, SPHK1, SPON2, SSTR1, SSTR3, STT3A, SUPV3L1, SYVN1, TACR1, TACR3, TACSTD2, TAGLN3, TAS1R1, TBL1X, TFCP2L1, TFEC, TGIF1, THRB, TIAM1, TIMM13, TONSL, TRIB3, TRIM22, TRIM28, TULP1, TULP2, TUSC3, UBE2D2, UBE2E1, UBE2E2, UBE2H, UBE2L3, UBE2M, UBE3A, UBR3, UBR5, UGCG, UHRF2, UNC119, UNC5C, USH1C, USH2A, VAX2, VCL, WNT1, WRN, WWP2, XRCC5, YAF2, ZBTB16, ZER1, ZFPM2, ZNF136
Column: pone.0072653.s001.xlsx-Sheet1-Table_S1_List_of_genes_that_are_nominally_significant_with_dental_caries_in_the_30_top_GO_terms
Caption: complete description of all the 383 significant genes was shown in the supplementary materials (**Table S1**)  List of genes that are nominally significant with dental caries in the 30 top GO terms. This table includes 383 nominally significant genes that appeared in the top 30 GO terms shown in Table 2. Genes that have at least one SNP with a p-value < 0.05 are regarded as nominally significant genes (without multiple testing correction).(XLSX)  Click here for additional data file

Paper: PMC3743773
